Paper: PMC12427162
Source: Rummagene, which extracts columns of genes from supplementary tables. Genes are given as human symbols even where the study used another organism, and not in the table's order.

Column: TAN-106-e70386-s004.docx-0-
Genes (6): SMC1A SMC2 SMC3 SMC4 SMC5 SMC6
